Paper: PMC9827977
Gene lists read by software from the paper's tables and supplementary files (Rummagene). Names were converted to human gene symbols, whatever the organism studied; row order is not kept.

Column: hc9-7-e0004-s002.xlsx-Supplementary_Excel-gene_name
Genes (130): ABCC5 ACADSB ADAMTS16 ADGRG6 ADH1C AKR1C4 AKR1D1 ALPK3 ANGPTL6 ANK1 AOX1 ARMC6 ATP10D BLTP3A BMI1 C1RL C21orf58 C6orf132 CASZ1 CBL CEACAM8 CFHR4 CHST2 CKAP2 COL1A1 COL2A1 COL5A2 CPZ CYP19A1 DCLRE1C DNAJC25 DOK3 DPYS EPB41L1 EPPK1 FHDC1 FRAS1 FRMPD1 FXYD1 GNAZ GTPBP2 GTSE1 HBD HBM HCFC1 HEBP2 HEMGN HKDC1 HOGA1 HRG IFIT1B IGFBP5 INPP5F IQSEC3 ISX JAG2 KCND3 KLF1 KLF5 LRIF1 LRRN1 LTBP2 LUZP1 MACO1 MAP2K1 MFSD6 MICU1 MKI67 MMP8 MYLK NDST1 NFIB NHSL3 NLRC5 NOTCH3 NPR1 NT5E NTM NUCB1 PADI2 PAX5 PCDH1 PHOSPHO1 PHYHIPL PKIG PLG PLXNA3 PNMA3 PRDM11 PTAFR PTBP3 PTP4A1 RAB11FIP1 RAI1 RARRES2 RNASE3 SEZ6 SHFL SIDT1 SIVA1 SLC22A16 SLC38A4 SLC3A1 SLC46A3 SLC4A1 SLC5A3 SLC7A1 SLPI SNX33 SPATA2 SPRING1 SYT9 TET3 THY1 TM4SF19 TM4SF4 TMCC2 TNS2 TRIM55 TSC22D2 UPB1 UQCC5 VASH1 VCAN ZFP36L1 ZNF331 ZNF469 ZNF518A ZNF71 ZNF710
